Paper: PMC9241446 (part 36 of 50)
Source: Rummagene, which extracts columns of genes from supplementary tables. Genes are given as human symbols even where the study used another organism, and not in the table's order.

Column: DataSheet_1.xlsx-Supplementary_file_1-Unnamed_157
Caption: R-packages limma (28) and clusterProfiler (29) respectively. The gene set libraries for GSEA ( **Supplementary File 1**)  Gene set library for GSEA  Click here for additional data file
Genes (223): CAMKK2, RBMS2, PSMB4, OSGIN1, ZFP36L1, CHMP3, MMP8, POU5F1, TBX1, TRAK1, MSH4, S1PR1, DLX5, ACOX1, SSTR1, MET, IGFLR1, HNRNPH2, NF1, ADORA2B, RAB8B, PAXX, MMP9, UBXN2B, EPGN, CDC42, ETF1, IGF1R, BGLAP, PLCB3, RASGRF1, CDKN2A, SP140L, HSPA9, ZNF217, RAB5B, RPS5, NUP107, SHC1, NLRP1, TNFRSF1B, NFKB1, IL26, PSMA4, MYLK2, UBA52, FOLR2, FOXP3, RPP14, RNF26, VPS51, TAB2, VCX, DEFA1, CAMK2A, SLITRK6, ATP2A2, PAK6, DMTF1, PDGFRB, USP47, WHR1, KIF5A, HAGH, IRF7, SMURF2, HSP90AB1, GLIS2, KMT2D, HNRNPA0, FLOT1, HTR2A, ARL3, OR5D14, PPIE, PIM1, STK25, UBE2B, POLR2H, RB1CC1, ZNF622, FHL1, MRPS17, ERCC3, WNT16, ARHGEF12, NPY1R, PCTP, LSM7, LRRC15, PPARG, SETSIP, RPL18A, PPP1R7, BIRC2, TGFBR2, VTN, SESN1, B9D1, JAK1, ILF3, NDUFB6, TBC1D3C, SMC1A, IL6, FGF5, CDK4, SPAG16, UBE2D1, POLR2G, MRPL52, CHMP2B, LPCAT4, TACC3, ANO2, TNF, PTGS2, RSPO1, ANO6, DHPS, EFR3A, GSK3A, CDS1, ITGA6, RASGRP3, POU2AF1, TPCN2, RBX1, ROR2, CCL14, LANCL2, WNT2B, EIF4E2, ALDH3B1, TNFRSF19, OR2B2, CAMK2B, RAD51, TMEM101, SRSF10, PPP2CB, IL5RA, FLNC, FBXW7, GFPT2, POLR1E, NLRP5, GPX7, NPAS1, TMBIM4, ASH2L, UBB, TRAPPC10, RPS3, ERG, NHP2, RBM3, SEC22C, NFKBIA, DKC1, PLCB1, CIB1, STEAP2, IKBKB, EGFR, TGFB3, CSF1R, AHI1, SHROOM1, USP49, SSTR4, MAN1C1, SMAD2, TPCN1, CXXC5, IFNB1, ITGA1, CCND2, NDUFA13, PARK7, DRAXIN, LIG1, ADD1, F10, IRF1, TNFRSF10D, MAPRE3, HRAS, PTEN, FYN, DEDD, ANGPTL4, SON, NRAS, EIF4A1, FLCN, SNRPF, CHRND, JAK2, IRS2, PRSS57, ATP6V0D2, MEF2C, FOSB, EPX, UBC, USP29, FGFR2, PKMYT1, BMP2, FPGT, TP53INP1, SNX18, PIK3CG, TGFB1I1, MDM2, SLC25A5, BID, POU2F1, MAPRE1, RPS7, MDH1, ADORA1

Column: DataSheet_1.xlsx-Supplementary_file_1-Unnamed_158
Caption: R-packages limma (28) and clusterProfiler (29) respectively. The gene set libraries for GSEA ( **Supplementary File 1**)  Gene set library for GSEA  Click here for additional data file
Genes (216): ACVR2A, CEBPZOS, ITGA5, PCBD1, SMARCE1, RORC, PSPC1, ARHGEF11, NTF3, PMAIP1, UBC, TEKT4, RAD50, NFKBIA, HINFP, TBC1D10C, KMT5A, IRF3, NOTCH1, PEBP1, CSF1R, CAMK2D, HAX1, CIBAR1, BAK1, RPP21, WNT5A, STK26, SHISA6, HNMT, APEH, POLR2H, METAP1, LRRC19, ITGA2, IKBKG, ALK, CHMP3, ITGAM, FBXW2, PDCD5, CHMP2A, TUFM, GZMB, MAPK9, SHROOM2, F5, CCND1, PIK3C2B, EID2B, CUL4A, ACTR2, CTAGE15, KRAS, ANGPTL3, EIF4A1, GLRA1, SNX13, FBXL15, GTF2F1, BMP10, RASGRP2, LRP12, PIK3CD, CLU, UBE2D2, SHC1, FAF1, UBQLN1, MAP4K1, JAK2, LRRC15, PIK3CB, PLCB1, EGFR, RASGRP4, MALT1, PYCARD, INVS, WT1, GAPDH, MAPK3, PLCB3, PPP1R12A, RASGRF1, SRSF5, AIFM3, CTNNB1, RAP1GDS1, MYH9, KIT, CDKN2B, CAMK2B, TNFRSF10C, TBC1D7, ANKZF1, TFAP2B, PIGR, MEF2D, HSP90B1, ITGA6, VCP, CALHM4, OR5H2, PPP2R1B, MICA, ZNF33B, MYLK4, BIRC6, CDKN1B, PCDHAC1, IFT27, SH3KBP1, CCL5, SEMA4C, POU4F1, DYNC1H1, TAF9, NDUFB5, MAP2K4, UBE2C, UBB, MT3, VPS54, P2RX6, SLC22A25, RPS2, NDUFS3, PROKR2, CUL3, ZMAT3, ENG, RPS6KB2, TMSB4X, PECAM1, MAP2K6, GLIPR2, GPX4, UBE2D3, NOP14, GLIS3, MMP3, IFT43, MAP3K7, LCP2, TICAM2, RPLP0, DNM2, TAB1, ATP2A1, FRAT1, RAMP2, SMAD4, SGIP1, HACL1, HMGA1, SMAD3, NFKB2, POLE2, MAPK7, ARRB1, GSN, GINS4, HSD17B10, LMO7, TPM3, HMGN5, WNT16, ROR1, NRAS, TAPBP, UQCRH, CDK1, CFLAR, SSTR2, PSMB1, MAPK1, ATG4A, PDE8A, WASL, NLRP6, MRPS14, NLRP2, IL6, FNIP1, BIRC3, ACVR2B, MAEA, EIF2D, AHRR, NFKBIB, TBC1D32, PYCR1, NELL2, MCM6, ZBTB25, RPP14, TELO2, CLDN22, CDKN1A, SLC2A8, H2AJ, PSMA5, FOXO4, LUC7L3, FLCN, HTR2B, SRSF9, RAC1, TNFRSF21, PIK3CA, TCIRG1, MAP2K2, TXNL4B, PRLR, RAB8A

Column: DataSheet_1.xlsx-Supplementary_file_1-Unnamed_159
Caption: R-packages limma (28) and clusterProfiler (29) respectively. The gene set libraries for GSEA ( **Supplementary File 1**)  Gene set library for GSEA  Click here for additional data file
Genes (213): FBXW11, MAP3K8, SEMA3F, SLC1A1, CELSR2, RGS5, PRPF4, LRRC55, TMBIM6, NFKBIZ, ETV1, CALCR, HAS2, RNF31, HDAC1, RPSA, KMT2E, ZNF219, YEATS4, SEC22B, OR5B21, STK10, SMAD4, CCND1, VPS53, LMO4, SMARCD1, HNRNPH3, MAPK9, IL5, NDUFB4, RBM19, SMC1A, TRIM35, TRIM62, ITGB7, RPLP0, CDKN1C, CUL3, B4GALT1, UTP15, ILF2, ZBTB17, DAB2, ATP5IF1, TRIM28, RAD52, USP3, WRN, PAK5, PLCB2, CDK2, NRAS, FASLG, CFAP221, IRF1, RNF20, MLLT3, PLCB1, IFNB1, RAP1GAP, NOP14, DRD1, GLRA2, SOST, STK11, TAOK2, UBB, OR2D3, TGFB1I1, DNM1L, SMG1, MAPK1, IRF2, LCK, RAB3C, EIF4E3, TNF, FOXO4, MAP3K11, ADRA2A, CCN2, HTR1A, ACADS, MEF2C, LAMP2, HYAL2, KLF3, TGFBR1, TEKT5, CHCHD6, SEMA3A, RIGI, PPARG, MTNR1B, SPRED1, TNRC6A, NIPBL, NPAS2, NUP50, PKP3, ITGA7, CSF1R, MAX, MYLK2, NPC1, LILRA4, RELT, TXNL4A, DCST1, SNRPC, TRAF7, HSPA5, ITGA2, FBXO10, DDT, NTF4, FGF1, TGFB3, ZNF578, TICAM2, CUL4B, CEP126, DDRGK1, MGAT1, NTRK2, EPHB3, FOXP3, ILK, NUFIP1, PIK3CA, SPSB1, MPZ, PTPN1, SBDS, ATG9A, AKAP13, RNF38, CDC42, SYDE1, PSMA4, RAB3GAP2, CALHM5, PPP1R12B, ACVR2A, RARS2, BMP2, SNRPG, USH1C, MAPK8, DHCR24, MAP2K7, FBP2, FOLH1, CIRSR, USP48, PYDC1, PIK3C2A, TIPARP, FRMD8, LEFTY2, RAF1, PSMB8, CDC42BPA, SYBU, RPS8, MRPS15, UBE2U, SRSF1, ZNF420, CHMP2A, BID, ARHGAP8, HRAS, FGF3, GCFC2, BAK1, SRC, REG1B, IL17F, NDUFC2, GPNMB, IKBKB, DAP, TNFRSF10B, EPHB1, NRG3, P2RX7, ARHGEF16, SHC2, YIF1A, FOXM1, TCIRG1, NEK11, MMP1, LRTM1, NXT2, MDM2, CTF1, ALS2, FAM162A, MCM7, RPS3, TCTN3, CHMP7, NF1, PSMB2, TBC1D3F, FBXO11, NFKBIA, TOP1, EIF2A, TREM2

Column: DataSheet_1.xlsx-Supplementary_file_1-Unnamed_160
Caption: R-packages limma (28) and clusterProfiler (29) respectively. The gene set libraries for GSEA ( **Supplementary File 1**)  Gene set library for GSEA  Click here for additional data file
Genes (214): PAK2, MAP2K1, FAP, RPP25, TAF7, WNT3A, MCM2, NLGN2, NUP188, POU4F2, PIK3CG, F8, SLC37A1, NPAS2, WNT5B, LIMK1, EGFR, RANGAP1, HSPD1, GTF2F2, MAP3K5, TNFRSF10A, IKBKB, NIPBL, TGM3, KIF3A, EIF4B, UBOX5, PLCB3, JAK3, PIK3R5, MRPS12, TIMM9, MAP2K5, COP1, WNT11, CRBN, TMEM131L, SGSM3, NTRK3, ADRA1A, NDUFB3, PPP1R12C, LRRK2, RAC2, USP39, CAMK2G, ASPA, PYGB, TCTN2, OR5H1, LPIN2, TAF4, OR1B1, NPAT, TNR, ANKRD17, POLA2, RYR3, IFT54, RPLP0, MAPK9, SRSF2, FSTL4, LILRA4, IRF7, UBXN2A, TGFBR3, PIK3CB, TNFRSF25, CAT, RAB1A, CALHM6, OTUD4, ARL5A, SMPD1, ZNF462, SMARCD2, RAB3D, TUBA1C, NFKBIA, SEMA3G, TRAF6, RAE1, SPTAN1, CEP20, TMEM216, ZNF699, CHRD, EPN2, TGFBR2, BAG6, ZNF33A, USP49, FOXO3, RPLP2, ABCF1, HMGCS1, SYPL1, ZFYVE27, ARHGEF12, NR4A1, SALL1, ILK, STK11, CCL3, THBS1, CDC25A, CDH3, SMC1A, MYH7, CDK1, NRAS, FGF2, SEMA4D, MAPK8, ABCB11, KLHL20, TSPO, POLR2I, SLC1A2, PSMB5, PRPF3, CDKN1A, HLA-DPA1, UTP18, SSTR5, ZNF678, CHCHD3, NDUFA13, USP43, UTP11, UTP15, BAG1, BLM, SPRY2, GMNN, CXXC4, MYD88, DDB2, HIC2, EIF2AK2, TARBP2, LAMB3, KCTD11, FBXW5, YIF1B, PTCD3, MTOR, ZNF425, ETV4, CHMP7, IDH3B, CHRNE, HSPA5, EVI5, UFD1, FLT1, IKBKE, MYOCD, USP6, FOLR1, ANGPT2, NLRP3, NDUFC1, TGFBR1, FOXA1, IFNG, RYR2, ZNF649, SMAD2, ZBTB16, PSMA8, RBMX, IL2, RARG, PPARG, POLA1, ARL4A, BMP6, AP4E1, TGFB2, CLCA2, SRSF6, NPTX1, ITGAL, TAOK3, UBD, TMBIM4, KAT6B, IL6, GALK2, RGS6, BMP2K, CENPQ, NOTCH2, SLC8A1, HYAL2, RAB14, BID, ZNF205, PPARA, DRD2, LAMP1, RAB5A, XCL2, FANCD2, PYCARD, ANAPC5, TNFRSF1A, IFNB1, ZCCHC8, ACO2, CEP19

Column: DataSheet_1.xlsx-Supplementary_file_1-Unnamed_161
Caption: R-packages limma (28) and clusterProfiler (29) respectively. The gene set libraries for GSEA ( **Supplementary File 1**)  Gene set library for GSEA  Click here for additional data file
Genes (211): TBC1D3G, ARHGEF18, TP53, MAPK3, TNFRSF8, ITGA4, NEFH, RAB2B, GALNT11, NLRP4, GEMIN5, SLC25A15, CXCL9, ZNF436, CYB5A, IRF9, AXIN2, UBE2D1, PSMA5, STK16, NRCAM, CCN2, BTBD6, ETFDH, MALT1, TBC1D3B, TNIP2, IL2, IL17F, RPS8, CEP57, EPHB2, RPS6, MASP1, ALB, NFE2L1, PCNT, SCARB1, GDF15, FGF23, PIM2, CAV1, PSMB6, ALK, MYBBP1A, ALDH3B1, GH1, ZFP36L2, TNFRSF1B, RGS3, RNF41, EP300, CTCFL, HIPK3, B4GALT4, MITF, ESPL1, RPS9, ERBB2, NPY, IKBKG, FOXP2, FLT3, NTRK2, KGD4, OR2D2, XDH, PHF1, TRIM25, NPTX2, NLGN3, ZCRB1, SRSF7, ZNF214, SAMM50, USP44, COMP, EPB41L4B, TXNRD1, UVRAG, PIK3R3, FGF1, F2RL1, PIF1, RORA, IL4, GLRA3, BMP4, BMPER, NTF3, ATP5PB, PAK1, TPM1, PINK1, MEIS2, WNT5B, PER2, TGFB1I1, APELA, ARL4A, POLR2J, SMARCD3, ITGAM, CDK5, LEFTY1, SOS2, GMNN, UBA52, RAB25, PODXL, IGF1R, CRK, IMPA1, TICAM1, RYR3, TSPAN17, TAF6, POLR1H, RTKN, EIF4A3, MAP2K2, MAT1A, MMP9, PLCB1, RPLP1, EIF2AK2, FGF10, LAMC1, DONSON, CEP162, GPRIN1, DBR1, C5AR1, PRNP, TAOK1, IRS1, IL6, CCL19, RSPO2, CASC3, RAB24, KLHL12, MPHOSPH6, CHMP5, HYAL2, TNFRSF25, NFKB1, LAMP2, RAD50, MFAP5, PRICKLE1, STK4, ABCC5, EIF4EBP1, TBX1, EGFR, KDM4B, RAB5A, COX5A, RGCC, TRAPPC6B, JAK1, TRABD2A, LIN28A, FSTL5, CFAP20, MAGIX, RASA1, AFDN, BCAR1, RPP40, CELF1, KAT6A, NKX6-2, DDX20, BTBD2, RANGRF, DDX3X, MVP, PSMB7, UTP18, TRABD2B, SLC25A3, STK10, NRBP2, TRAT1, MAP3K12, ZNF217, MBP, CUL4A, CAB39, CDKN1B, MYH8, MSH5, ARL5B, PSMA8, OAS2, ETS1, USP49, MAPK8, TPCN2, VTA1, PSMA2, LCP2, CTNNB1, F2R, FBXO6, FBXW4, ITGA5, TCTN1, H2AZ1

Column: DataSheet_1.xlsx-Supplementary_file_1-Unnamed_162
Caption: R-packages limma (28) and clusterProfiler (29) respectively. The gene set libraries for GSEA ( **Supplementary File 1**)  Gene set library for GSEA  Click here for additional data file
Genes (210): HBS1L, PSMB3, IRF1, CXCL2, RAB3A, GRHPR, FBXO15, NFKBIA, RTN3, RGS4, CIPC, SNRPE, GHRL, MEF2C, YWHAE, VDR, CHI3L1, UCN3, ITGB2, FGF22, COPS5, FLT3LG, CAMK2A, MRTO4, CDKN1A, KCMF1, MYD88, SLC8A2, ERBB4, PLEKHM1, MAP3K13, ARHGEF39, BRINP1, FGFR4, LAMP1, SYT5, CYP26A1, PPP2R2A, CEP290, VSIR, ZNF423, VCAN, GEMIN6, MAP2K3, SHC1, SCARB1, HIP1, CAV1, CCL4L1, TSC2, ASNS, IL7, NDUFB2, RANBP3L, MAVS, CCN1, RNMT, NEK10, SMG1, ATP10D, NLRP2, RAB23, UTP11, LAMP3, TNFRSF21, PSMD10, TSPAN33, KANK2, AIFM2, OR2AJ1, TRIM62, RXRA, NEFH, FOXP1, TNRC6B, NDUFA12, PSMB7, STK32A, POLA2, NEK1, FGF4, THBS3, ITGB1BP2, UBE3A, HOOK3, PPP1R12A, NRTN, CAMK2D, APOA5, NRBP1, EPHX2, HGF, DYNC1H1, RBX1, HCLS1, OPHN1, RBL1, TNFAIP6, CPM, GPAT2, TRIM59, RPP40, LAMC3, DCTN1, RPL26L1, IRF7, CHMP6, RPL10A, SMAD4, PSMA2, EIF2B2, NCAM1, TIPARP, NTRK1, CCNE2, CHPT1, RGS10, USP45, PSMA3, RIMBP3, FURIN, RARG, BCAS3, PRICKLE1, BCL3, CSK, RIOK3, FGF21, NRAS, HMGCS2, RAB8A, FUBP3, NR1H3, CXCL10, RPS9, FRZB, AKR1B1, UBA52, FGF2, FBXW7, GLI1, ETV4, TAF5, NOP53, B4GALT1, ALDH1A3, NDUFS8, NFKB2, IFNG, BCL6, ACP3, JADE1, CNOT4, INIP, DVL3, CLCN7, MSH6, ZNF318, CFLAR, MAP3K11, AJUBA, PDIA3, UGGT2, SALL3, LIG1, CAMK2G, SEH1L, MELK, SOS1, CDC34, IFNB1, ITGA4, RASGRP3, TBC1D3C, F10, CCL8, MAPK8, DDX47, BNIP3L, SPTAN1, INPPL1, OR5J2, RPLP1, CCL19, CCL5, MMP2, CEP83, BID, EIF4A2, NONO, IRS2, GZF1, BMP6, WASHC1, LRTM2, ADORA2B, PFKM, NUP153, ZNF577, XDH, RSPO1, MSH2, SLC9A1, INHA, UBE2N, CDK4, FES, MALT1, POLR2K, SEMA3D

Column: DataSheet_1.xlsx-Supplementary_file_1-Unnamed_163
Caption: R-packages limma (28) and clusterProfiler (29) respectively. The gene set libraries for GSEA ( **Supplementary File 1**)  Gene set library for GSEA  Click here for additional data file
Genes (210): EPHB3, GFI1B, OR5AS1, FURIN, CLCN6, CCL11, SEMA4G, MTOR, SH3BP4, ITGAM, IL2RB, AFM, ALKAL1, IKBKE, PXN, BRMS1L, HSPB8, CEP97, PPARD, MAPK3, CNIH1, CREB3, NRXN2, GALK1, RAB24, MKI67, TUBA1B, MAP3K1, PSMD14, KCTD10, ITGB3, SNX12, DDX56, PMP22, CEPT1, TNFAIP3, MMP3, MYOZ2, SHMT1, NUP155, SHQ1, MEIS1, RAMP2, SMAD1, ZNF213, CELF2, CNTN1, EPHB6, TGFBR1, RPLP2, SHC1, CXCL1, RND1, UBE2V1, AGT, TGM1, RASGRP2, UTP11, ACOX3, CSF1R, CLEC6A, BCL2, DEFB130A, CCNE1, RABL2B, HSP90B1, PCNP, RAC1, EIF4B, FBXW2, FGF5, MYLK4, KCND2, TNFRSF10D, SEMA7A, PIK3R3, EIF2AK2, ARPP21, GEMIN2, OPA1, NPW, LIG4, ITGB1, RAB4B, L3MBTL4, WT1, SYT11, PSMB7, PLPPR1, NIP7, MAP3K6, PIAS4, NPAS3, CTNNB1, MNS1, KANK1, FOXM1, GEMIN7, CSNK1G2, FCGR2B, MSN, RAB3B, BMP10, TRIM44, ZNF677, SEC22A, PSMA8, DDX27, RAB5B, ETV5, CDC5L, NDUFS7, GAL3ST1, BUD31, SALL4, TNFRSF19, TSG101, UBE2A, PIM2, NFE2L2, TAF4, XPO1, UGGT1, FBH1, ACTA2, YWHAG, KMT2A, CCL7, BID, COX5A, THPO, CAV1, FGF1, RGS2, TRAF6, ERBB4, FLT4, NDUFA13, OR2A5, BYSL, NCF1, IRAK4, CRK, EIF2AK3, EEA1, IKBKG, HSPA4, PSMA3, LINGO3, NDUFB1, RPS6, MYLK3, BMP2, FECH, RAB8B, ESPL1, WFS1, MRPS11, TARDBP, IRF7, TBC1D3D, NFKBIA, PPARA, SCNN1A, RPL10A, CAMK2B, PSMB8, PHB1, TAB3, GRAP2, GCNT2, BET1, TSC1, ZFP36, GPX2, TPR, IGFBP3, CDK7, SHANK1, FYN, PSMA1, BCL3, ARHGEF17, MICA, PSMB4, RNF183, SH3GL1, ABLIM1, CHP2, OAS3, BCL6, CCL4, HARS1, RPS3, ECT2, GSTP1, ARHGAP11B, SEC23IP, HPF1, ARHGEF11, RIGI, RACK1, ZNF219, TNN, CLDN23, PSEN1, POLR2L, NR1H2, HRAS, CREM

Column: DataSheet_1.xlsx-Supplementary_file_1-Unnamed_164
Caption: R-packages limma (28) and clusterProfiler (29) respectively. The gene set libraries for GSEA ( **Supplementary File 1**)  Gene set library for GSEA  Click here for additional data file
Genes (199): OBSCN, BOP1, SFPQ, TAB2, TRAPPC1, APC2, CLDN20, MAP3K2, AGGF1, ITGA3, CLCN5, EPHB1, HRAS, FGF6, NFKBIB, NLRC5, SEMA3E, VDAC3, GTF2A1, CELF3, OR13A1, P2RX2, OAT, SPAG9, UBE2V1, TAF3, CNOT7, TNFRSF1A, MAP2K1, IGFBP3, NUCB1, TRIM25, FXYD2, NDUFA10, ABCB6, PPP1R13B, SRRT, HSF1, SCGB3A1, DEPTOR, CRK, SUN2, HDAC1, NOL8, COPS2, CD70, PSMA1, RBX1, SLC1A3, UBE2A, PYGL, MYOZ3, PIK3CB, SMG8, SNRNP200, PHIP, UBQLN4, LURAP1, TMEM108, PHF6, ERBB2, CIITA, CCNB2, CCL3, EDA, ZNF334, NFKBIL1, PSMB1, MALT1, RBPMS, FGF2, ACOX2, SUMO2, LINGO2, TICAM1, MAP2K4, RPS7, GLO1, IFT46, CD74, RHOT1, IGHMBP2, NOS1, BCL2L1, RORB, SMCR8, IL7, BTBD1, JAK1, HSPB2, RPS5, TRAF6, TNFRSF1B, BNIP3, TBX21, CEPT1, RASGRF2, SNX13, JAK3, TRABD2B, GLI1, SYS1, THPO, SLC25A1, LCP2, STX4, UPK1A, AMPH, FASLG, GLI3, MICB, UBE2B, PAK4, LAMC2, TBC1D30, TNK1, SPDYE16, PPARG, ADGRG1, AIF1, PDCD6IP, MYH7, PHKG2, NPAS4, RPL10L, RAB29, TGFBR2, EVI5, KCMF1, NDRG4, B4GALT2, GPAT4, CXCL16, SYT1, ZNF540, USP43, CDK6, ABLIM3, TUBA1A, EIF4A1, TARDBP, RAB3GAP2, PSMB5, BAG4, FBXO10, RASA2, CLDN22, MTIF2, KIF24, UCN2, FGF3, CNIH2, COLEC12, BMP10, PLEKHM1, RYR1, TNFRSF10C, MAP3K7, APAF1, SORD, EPHB2, USP46, RNF41, RICTOR, PIK3R3, USP3, RAD50, OR2T8, IKBKG, CDK1, NFKBIE, ELF1, MCM4, IKBKB, DDX56, UTS2, AKT1S1, TRAPPC6A, BRSK1, RNF182, IL6, KCTD13, ROBO1, CAMK2A, PRKAG2, CHTOP, GTF3A, ITGAE, AXL, PLPPR2, CPQ, BCL2L11, UBC, NUP188, CFLAR, PIK3R2, ALKAL2, TNFRSF21, SRC

Column: DataSheet_1.xlsx-Supplementary_file_1-Unnamed_165
Caption: R-packages limma (28) and clusterProfiler (29) respectively. The gene set libraries for GSEA ( **Supplementary File 1**)  Gene set library for GSEA  Click here for additional data file
Genes (204): GSTP1, CHMP5, PDCD6, RAC2, HPSE, ORC2, HAX1, MAPK9, NEK2, NPY, UBQLN3, CLEC16A, PPP2R1B, NDUFA12, AP2A1, NHERF1, CDK4, RIMBP2, ETS2, NTRK2, ELAVL1, ADCYAP1, CXCL8, SMG9, MAP2K5, NCK1, OR2T7, HMGB1, TMBIM6, RNF185, CXCL12, ARHGEF19, BCAS3, IRF4, IFT56, VDAC2, RINT1, NFKBIA, TRIM22, PIK3R2, DCTN6, GH1, DDX28, GHRL, ELF4, PIK3CA, DYNC1H1, RPLP1, LZTS1, CD96, LIMK2, ARHGAP11A, HSPA5, SNRPB, DONSON, NOTUM, RACK1, FLT1, INHBA, MINK1, IRF3, PKP1, SELENOS, PSMB6, NDN, RAB3GAP1, SEMA3B, UBE2B, MRPL37, CERK, STUB1, PRKAG1, DDX52, PDE8A, OSGIN1, BNIP3L, FGF4, VPS35, ATP1A4, CXCL3, MPV17, TRAF3, PFKL, ATP13A5, RBBP4, PSMB2, FGF7, YWHAG, H2AZ1, MUC20, STOX1, JAK2, CAMK2B, IKBKB, ESPL1, SLC25A33, ACOX1, RABEP1, VPS33B, ERBB2, IL12RB2, RORC, RAB4B, MYH9, ERBB3, FGF2, HTR2B, COLEC11, ZNF696, STAT1, OSM, ING5, BRSK2, CCNB1, XPO5, TNFRSF1A, FBXW9, PYGM, KMT2D, ADORA2B, ITGA10, RNPC3, ATP7A, PDCD7, DDIT3, IFNB1, BTAF1, TNFAIP2, PSMB8, NDUFB7, RELN, RAB2A, ARHGAP1, ZNF217, SH3GL3, FBXO5, GMPS, ATP6V0D2, PPARD, MCM5, USP44, CD8B, PAK3, SPOP, CNOT8, GABPA, DDX5, ATP8B4, DAB2, OR7E24, BTBD9, LAMC2, CUL5, ITGA2, FGF20, USP36, LY6G5B, UBB, CLDN20, PSMB7, ABCB6, UBE2W, BMP2, NOL9, ECM1, SLC8A3, DHCR24, BMPR1B, CCL5, LINGO4, ELF3, AGER, PTEN, LSM2, FOXO1, LIN28B, ROS1, PSMD11, WNT7B, BIRC5, PHKG1, ALAS2, IRAK4, ZNF639, MYOZ1, TBC1D3F, ZNF451, NDUFA11, NDUFS6, RHOT2, DAP, PTGER1, NFE2L2, JAK1, ASAP1, SYNGR2, CYBB, PIK3R5, CDIPT, PLPPR3, RNF187, UBE2Z, TPSB2, TIRAP

Column: DataSheet_1.xlsx-Supplementary_file_1-Unnamed_166
Caption: R-packages limma (28) and clusterProfiler (29) respectively. The gene set libraries for GSEA ( **Supplementary File 1**)  Gene set library for GSEA  Click here for additional data file
Genes (203): FGF8, NIBAN2, ABCB8, FLT3, ACOX1, THBS2, BDNF, MAPK9, CCL15, CEP43, PIK3CA, NPHP1, MAP3K7, CCL4, UBE3A, LIME1, MAP2K2, NDUFS5, ALK, CHRNG, WHR1, IRF8, TAF2, IKBKE, MAPK7, CXCL5, GOPC, IGF1R, HMMR, PRR5L, IL9, ANKRD53, FGFR3, KRAS, TNFRSF10B, MAP3K14, CCND3, FBXW8, ABI3, ANKRD10, UBOX5, CASP7, DLG1, RCL1, RPS2, ADORA1, NBR1, CHMP2B, ERBB2, CYRIB, CDK4, SMURF2, SYT17, DDX25, PTGER3, PNPLA2, ITPR2, NR1H4, LIG3, SDCBP, HLA-DPA1, GOLM1, SRSF9, SAA1, NDN, GRHPR, USP45, ISG15, NEK1, TARDBP, SP1, TRAPPC1, PLEKHF1, BMP2, CCL2, BICD1, NTRK3, OR2T6, SEMA3C, SP7, ADRA1B, KLHL20, PSMB8, MAPRE1, NFKBIB, CLDN24, CETN2, MIA3, ACVR1B, MSH3, FGF5, PLPPR4, BRCA1, FGF2, USP6, FASLG, RAP1GAP, ADORA3, ING4, B4GALT1, FGF3, GPER1, MAPK8, LSM6, FBXO7, DPY30, CCL19, F2R, NDUFA13, NOL6, TNFAIP3, DKC1, SLX1A, INHBC, LCP1, CDK1, SMG6, IL2, MAD2L2, GSN, CAV3, MYH9, PDF, PIK3CG, ITGB1, ZNF432, DUSP19, YWHAQ, LAMB2, SHOX2, GABRB2, SUMO1, ENG, ERBB3, MAP4K4, ARPC5, IL6, PTEN, ADAR, SMAD3, MAP2K6, GPAT3, ROBO2, ESR1, HDAC1, MFNG, TPRKB, SH3GL2, GTF2A2, NEFH, TRAF6, APIP, GSX1, ATP8B1, CNOT1, MRPS33, STX3, PDCD4, CAMKK1, NFKBIA, TYRO3, NPTN, USP44, TRIM32, H2AC13, PIM1, ZMAT2, RAB35, CXCL8, CXCL9, TBC1D3E, RPS6KA3, OR2A2, ATP2A3, CDK3, BIRC6, JAK2, IGFBP3, MB, IL3RA, ZNF692, BTN2A2, UNC79, ZNF212, ICOSLG, TNIP1, CHPT1, ITGA2, FAP, INIP, BMP1, BTBD3, CREM, LIFR, RNF187, PDE7B, MET, SRSF1, HSPB1, RPSA, YY2, DDC, ASGR1

Column: DataSheet_1.xlsx-Supplementary_file_1-Unnamed_167
Caption: R-packages limma (28) and clusterProfiler (29) respectively. The gene set libraries for GSEA ( **Supplementary File 1**)  Gene set library for GSEA  Click here for additional data file
Genes (199): PIM1, TBC1D2B, SEC23A, APIP, PLPPR5, EDAR, MINK1, ATP8B4, MFSD2A, FGF4, CCL19, PIK3CD, PIK3R6, MAPK9, PSMD10, FGF6, ATP2A2, STAT2, CCND2, CYBA, TRAK2, FER, ARHGAP1, SLC25A4, CPE, MNT, UBE2S, ITGB8, DCTN3, H2AX, HDAC2, BCL2, RAB8A, COL7A1, LDLR, TMEM231, CARM1, ATP13A4, THRB, HSPB8, SUMO3, MET, FGFR2, ITGA11, LSM6, SLC22A23, GABRG2, CHMP3, CCL3, GTF2I, ESRP2, MSH6, MAP4K4, BIRC7, CDK5, MAP2K5, NKRF, ADORA2A, GLIS1, VDAC1, TRO, CFAP161, CHMP1A, FGF9, CAPZA2, FBXO11, DDX3X, STK10, RCL1, EFEMP1, ZFP57, HS2ST1, SMAD1, MAP3K8, ELAVL4, MAP2K2, PSMB5, RPS3, LAMB1, CHPT1, GSK3A, CXCL1, BAIAP2, ITGB1BP1, ZNF578, OR14L1, EEF1A2, PGK1, RPP30, MAP3K10, BMP4, CDC123, CACNB2, MRE11, TBC1D3G, UBE2R2, INHBB, PSMB3, CARD14, TRMT61B, IL6, PLN, DDX23, PTPN14, VWF, SP3, RPL10A, MCM6, TNFAIP6, OR13C8, AMOTL1, UBE2A, NEK3, EPO, H2BC12, MC4R, BCL2L12, MRPL35, ACO2, ITGA3, CDK2, UBA52, IVNS1ABP, ZNRF3, ZNF454, ATG9A, CREB1, LY6G5C, FLT1, ARHGAP6, UQCRFS1, RNF34, NFAT5, EPHB3, ZNF672, RBBP7, TSPO, NKD1, TNFRSF1A, SMAD7, CHRNB1, RPP21, CEBPA, DVL2, CAMKK2, SERPINC1, RBMX2, ATP1A3, H2BC21, USO1, MAP2K1, SMG7, MSH2, FURIN, IRGM, MAPK1, P2RY1, IAPP, NDUFS4, ING4, PPM1E, ITGB1, SRSF2, PTAFR, FLT4, MOSPD1, GCNT2, ADAM9, ANKRD17, IFNB1, FBL, MAP2K7, HSPB2, TLK2, PTPN11, NTRK1, RPS4X, NF1, TBX1, NUP43, FBXO17, CNOT2, MYT1L, SMURF2, CASP8, CCL18, TEKT1, IRF4, NDP, RBX1, BMP15, MAP2K3, GTF3C5, VPS33A, MCM4, BTN2A1, ERBB3, IRF8, CXCR4

Column: DataSheet_1.xlsx-Supplementary_file_1-Unnamed_168
Caption: R-packages limma (28) and clusterProfiler (29) respectively. The gene set libraries for GSEA ( **Supplementary File 1**)  Gene set library for GSEA  Click here for additional data file
Genes (190): BCL2, EPHB2, MAD2L2, RPTOR, PPM1F, RPS4X, LSM5, RAB22A, RALGAPA1, ZNF333, NCKAP1, RBMX, MAPK3, PRSS48, CDKN1A, BAIAP2, EPHB6, AXIN1, EGFR, HEY2, RB1CC1, PIK3R2, PIK3CB, APH1B, ARPC5, ACOX2, EEF2, CAMK2N1, AGPAT4, KIF27, RASGRP2, FGF7, JAK3, UBE2D3, CAMK2A, MDK, UBE2T, SHC1, ZBTB16, IKBKE, SEMA3E, MAP4K5, ROCK1, DCTPP1, TMIGD2, MRC1, CNOT3, ARL1, CHRFAM7A, NSF, IRF9, ERBB2, EDNRA, TNFRSF10A, TNFRSF10D, RUVBL2, CHMP2A, ATG4B, MED31, CHCHD10, BMPR1A, ZNF639, ARNT, KHDRBS1, THBS1, SHROOM4, RBPMS, PDPK1, DCTN3, DDIT3, NCF1, MAP3K5, FAS, ATP9B, PSMD13, DAB2IP, MMP9, CASP7, WNT3A, USP33, COX4I1, MAPK1, LRRFIP1, IFNG, TRIM33, RARG, NUDT3, FGA, GTF2I, OR2A1, CUL1, MTREX, SYT16, TAB1, ARK2C, MACROH2A1, COPS5, IL6ST, PIM2, RAC1, NIBAN2, NFIX, PIK3R5, PES1, MCM7, DDX24, CACNB3, CARD11, GADD45G, BDKRB2, ITPR3, FOXN3, USP46, INHBE, KCNH2, NDUFS3, MRPL55, DSCC1, CHCHD2, CLEC9A, DPP4, FOXM1, HK2, OR2T5, FLT1, ZMAT5, TATDN1, PSMB5, EEA1, ESPL1, PPP5C, MBP, CCL2, EIF4H, ZNF699, DHRS7B, MAP2K6, SBDS, TNFAIP8, ITGAV, MDM2, FBP1, INHBA, DCTN2, BCL3, UBE2B, RPSA, TBC1D3D, RYR2, CCND1, JAK2, PDE3B, GDF10, FGF5, TMBIM6, GRK2, MBD1, KIF4B, CAV1, PIM3, YWHAE, JMY, PLXNB3, CDK6, SLC25A5, ATP2A1, AAK1, MAP3K11, EFEMP1, UBE2W, BIRC2, CEBPB, RASGRP1, MCM4, PTBP1, ETF1, GPER1, CEP164, MAP2K1, MRPL36, LRRC4B, ISG20L2, PSMB4, NPY4R, EXO1, SPTB, CCL14, DYNLT2B, USP4, CWC25

Column: DataSheet_1.xlsx-Supplementary_file_1-Unnamed_169
Caption: R-packages limma (28) and clusterProfiler (29) respectively. The gene set libraries for GSEA ( **Supplementary File 1**)  Gene set library for GSEA  Click here for additional data file
Genes (201): NDUFS2, GRM5, NFKBIA, CXCL6, ATP7A, HAS3, OS9, RNF139, BMP2, PODNL1, BIRC2, PIK3CB, ATP9A, CHMP7, MAP3K15, SHANK3, GOLGA8T, EDNRB, RAF1, TRAF2, RICTOR, JAK1, ASH2L, FGF6, PLXNB2, DUSP11, ITGAE, GOSR1, TCF25, P2RY1, IL13RA1, TP53INP1, FGF9, ITGB3, PLA2G1B, EIF4E, EIF2B2, HEY1, CASC3, RPP25, MCM7, AICDA, TNFRSF10D, PSMG1, OR2T4, MAP2K1, CTNNB1, PLAA, FLT1, WNT5A, ZNF670, RALGAPA2, AGER, RNF38, HCN1, CXCL8, APH1A, BIRC3, NSFL1C, MCM5, FBXW2, LSM4, AGPAT3, YWHAB, IFT20, RAD1, PDCD5, HRAS, CSF3R, RB1CC1, TGFBR1, RAC3, EIF2B5, STOX1, CXCL10, PIK3R3, ADORA2A, PSMB6, CALB2, CHRM3, AXIN2, FUT8, ZNF214, MAPK8, APAF1, PDLIM7, LRRK2, TERF2IP, MRTO4, KCNK3, IRF8, PTK2B, HGF, RPS5, CREBL2, POLK, SP1, BRDT, THBS4, TRAF3, CBLL1, PAIP1, PAPPA2, BCL2A1, ATP1A2, MYD88, DLG1, RASGRP4, GLO1, MGARP, GGTLC3, B4GALT1, CHCHD3, EIF4H, IRF7, TFDP2, RAB8B, NDUFA10, NKD2, CHMP6, HINFP, FBXO15, MIA3, NDUFA9, ATP5MC3, AP2A2, TRAK1, FUZ, IKBKG, CPE, ALMS1, GALNT5, UTP20, TEKT2, UBE2U, IRF6, CA2, GRK1, BAIAP2, BCL2L1, MRPL34, ABL1, RPP30, ADRA1B, CDC42, EP300, CCNT2, CAMK2B, DOCK2, PTEN, CCL13, RHOBTB1, RPL18A, KAT6B, NRCAM, RYR3, CCL16, STAT3, GLIPR2, TSPO, UBE2N, STK11, BCL3, GCNT1, PIK3CD, LSM7, GLIS2, CYP4F11, CRK, POU3F1, TMEM45A, SHROOM2, HDAC6, H2AC15, MAST3, ARHGEF26, SYT15, DDX21, AP2A1, TBC1D20, BMPR1B, MSH2, PSMD12, FBP1, FGF23, MED30, PDE3A, PAPOLA, BID, TIRAP, NTRK2, USP51, PPP1R13L, ANGPT4, IBTK, SP7, THRA, CEP43, CASP4, KCNK5, NFIX

Column: DataSheet_1.xlsx-Supplementary_file_1-Unnamed_170
Caption: R-packages limma (28) and clusterProfiler (29) respectively. The gene set libraries for GSEA ( **Supplementary File 1**)  Gene set library for GSEA  Click here for additional data file
Genes (192): TNIP2, NEK4, TNFRSF10C, MAPK1, RPS2, CWC27, SPRED2, HTR2B, ACP3, ZKSCAN7, GLIS3, OGT, TGFBR2, AFP, C1QTNF4, LPIN2, NFKB1, RNF139, MRC2, RPP38, SUPT6H, COPS5, RBMX, IRF8, DPEP1, MCM5, DAB2, BMP15, FLT3, APTX, FOXL1, RBM17, RELA, B4GALT1, CDK1, CDKN1B, EPO, TBC1D3E, RNF11, FGF6, CBY3, GSTP1, TBC1D3K, ZNF211, FGB, TRAF2, STK32B, PECAM1, CNDP1, FBP1, IRF3, CASP6, TCF21, CAPZA3, GRK4, MADCAM1, CCNB3, TCF3, ESR1, CCL3L1, PIK3R2, CHCHD4, OXT, TAGAP, PDE4B, MRPL42, WHR1, MFAP5, COPS2, ITGA6, PSMB6, RNF183, TMF1, SELE, FRZB, OR2T3, BRSK2, CCL1, TBC1D9, ACP1, ATP2A3, CALCR, H2AZ2, PIK3CA, LINGO1, PIKFYVE, RAB41, SLC25A1, AXIN1, STK16, CDC25C, CEP250, PTGIS, ALK, DCTN2, EEF1A1, TNR, EEF2, SHANK2, F2R, TNFAIP6, MBD2, HTRA2, MCM2, SEMA3F, NPR1, SLC20A1, BCAS2, ANGPT2, CHMP5, SYT14, RIOX2, ISG20L2, ATP10A, DCLRE1C, NNMT, PTPN22, DDX20, ATP7A, MET, HTT, MAGEL2, NDUFS1, RABGGTA, RORA, RAC1, HGS, AHR, MTPAP, SEC61A2, CACTIN, DLX1, CCL18, ATG9B, IGF2R, BCL2, TIMM8B, TMEM17, CASTOR1, MED20, THBS1, MAP3K13, MAP4K4, ZNF577, DCTN1, CIRBP, PRP4K, SLC28A1, IFNB1, LSM3, ALAD, TBL1XR1, PDCD2, CCL11, CCL5, BCAR1, MAPK8, ITGB7, SRC, TRADD, LEO1, BMP2, CD86, MPHOSPH6, CASP9, TCIRG1, CXCL11, RIGI, JAK2, PIM1, ROCK2, MCU, FGF22, RARG, EIF4E, STOML3, BCL2L2, COX5B, PSMB3, UBE2D4, HRH1, ARRB2, NUFIP1, DRAM2, EPHB1, RPS4X, DVL3, CACNB4, NHERF1, GPNMB, MAVS, GABRE

Column: DataSheet_1.xlsx-Supplementary_file_1-Unnamed_171
Caption: R-packages limma (28) and clusterProfiler (29) respectively. The gene set libraries for GSEA ( **Supplementary File 1**)  Gene set library for GSEA  Click here for additional data file
Genes (196): LAMC1, BAK1, TMEM237, RIOK2, BCAR1, CHCHD7, ATP5MC2, TRPC3, RIOX1, MSH3, PRPF6, DOCK2, EDA, ABL2, MRPL43, ZNF622, ADGRE1, PIK3CA, RYR3, CD93, EIF2AK2, MERTK, RBPJL, NFKB1, CEBPE, SOS2, RPS3, FASTKD4, ITGA6, UBE2D1, RACK1, EIF2B4, ROR2, LRRC4C, CHMP6, PCDHAC2, JAK1, SELP, TNFAIP3, ROS1, DDX18, NTF3, TSG101, HMGB1, NPHP3, DAB1, STYX, AKR1B1, DIS3, DLG2, CBY1, TBX5, H2BC1, SPP1, RNF14, NEO1, KCNK5, HEBP1, HRAS, UBE2S, TUBA1A, VCP, SLC1A6, TNFRSF10B, CXCL12, CASP7, PIK3C2A, TSPAN12, MAPK3, CDC42, SEC22B, PSMD14, RBM4, ATP2A2, POLR2D, GLP1R, NLGN2, CCDC62, PSEN1, RBM15, DDX60, WIF1, RYR1, MBD3, EIF5A, UBE2O, PLEC, GFRA1, RELA, ROCK1, OR11L1, VCAN, CCNT2, RBM39, CATSPER3, ACLY, EIF4G1, CCNB2, GOLGA8S, LPCAT2, PSMB3, SNX13, CDK4, NOC2L, ANGPT1, SMAD7, RNMT, GMPPA, ARHGAP4, CDK1, FGGY, FSTL1, SMPD1, CASP3, FGF7, SRRT, C5AR1, FBXO9, NIPBL, GPNMB, DLX2, ZNF573, UTP20, PSMB1, SPRED1, STX8, AHI1, DCTN5, MAPK8, BMP1, PIM3, KHDRBS3, RAB41, CREB3, FLT1, APIP, MCM6, ITPR2, OR2T2, EEF1D, MAP2K2, KIF4A, PLOD1, ZKSCAN3, FUZ, WFS1, GGTLC2, CSF1R, MAP3K14, DAB2, SYMPK, IFNG, AP2A1, ANXA7, NDUFA11, RPL7L1, DBT, IDI1, TUBA1C, PIK3CD, PTK2B, APEH, THBS1, UBR4, MAVS, ADRA1A, MMUT, ITPR1, MAST4, ZNF213, CAMK2G, BLID, TBC1D3H, EPHB1, IGFBP6, CRK, TNFRSF18, PSMB4, GABRD, GOLM1, SEMA3G, SOS1, INHBC, RAB22A, SLC3A2, YEATS2, PC, TNF, MCM2, HINFP, NTRK3, DAPK1, HLA-DRA, GRK3, DAPK2, NDUFA8

Column: DataSheet_1.xlsx-Supplementary_file_1-Unnamed_172
Caption: R-packages limma (28) and clusterProfiler (29) respectively. The gene set libraries for GSEA ( **Supplementary File 1**)  Gene set library for GSEA  Click here for additional data file
Genes (189): HTR2B, PITPNC1, PRPF8, IRAK4, MOB1B, TMEM250, NES, RPP38, CASP4, UBE2K, MRS2, VPS50, CHMP6, CCNT1, DDOST, GLI2, NTRK1, CCN1, SMARCC1, UBXN11, PGF, TNFRSF10B, CXCL13, C1QTNF4, NOL8, MFAP2, CLCNKB, STOML2, ROCK2, CRCP, RPAIN, IL3, RHOBTB2, ARL4A, NPAS2, ITGAD, RNF181, RABEPK, ROS1, PSMB3, NEK1, DLG3, COLEC12, IRF3, CPT2, GOSR2, CALCA, MYLK2, VCAN, CBLN1, GLDN, RASGRP1, PSMD13, FUS, BAK1, STK26, INS, WNT7A, TNFRSF10A, TSG101, ATP1A1, KSR2, CD80, NOTCH1, IRF7, IL13RA2, FOLR1, CPT1A, RHOBTB3, H4C16, ENC1, CHRNB3, PTPN23, CCL19, GPC1, LPCAT1, RPL7A, CAMK2N1, NEK4, PPM1A, MRPL41, RBM5, MYO1E, FLT3LG, FGF21, NLGN3, IRAK2, PSMD10, KAT6A, ITGAX, FOXJ1, UHRF2, CHRM4, POLR2A, GMPPB, CCNB1, RSL24D1, FBXO11, HDAC3, TOP1, HSPB8, YWHAE, THBS2, UBE2T, ZNF334, SCMH1, GTF2A2, CD8B, AIFM1, EFTUD2, FER, DHPS, PIK3R3, CSK, BCL2, HK1, NFKB1, ARAP3, POLR2G, GGTLC1, OR13C9, SIPA1L1, WNT3A, PSEN2, PITX3, NFKB2, MLXIPL, HSD17B10, NFE2L1, TADA3, TUBA1B, SAR1B, ZNF572, ISOC1, TNFAIP3, HR, IAPP, NR3C2, TIGIT, STK32C, MCL1, DCTN4, BICC1, ENPP7, CAPZA1, ILK, WNT6, FGF8, AMH, TNIP3, BMPR2, RPP14, LTK, PSMB1, PDE4DIP, RNGTT, TBC1D3K, MAP2K1, ZNF888, DAPK3, PRAME, MAD1L1, FCN2, HDAC1, CLN8, CXCL2, ENTPD5, CCL17, FSTL3, DRD4, MT-CYB, IFNG, GRK6, DCLRE1B, PIK3CB, PSMA8, CREB1, UBE2D2, CA1, LUC7L3, SQSTM1, OR5W2, RPL13A, BATF, TNXB, MYADM, MAPK1, ATP2A1, HRAS

Column: DataSheet_1.xlsx-Supplementary_file_1-Unnamed_173
Caption: R-packages limma (28) and clusterProfiler (29) respectively. The gene set libraries for GSEA ( **Supplementary File 1**)  Gene set library for GSEA  Click here for additional data file
Genes (182): HSPB8, CASP1, FOXO4, FLT3, WASHC5, HPSE, GRK5, NFE2L2, HRAS, FGF1, ERBB4, NOL9, RASGRP1, ADRA2A, AFF1, ITGAE, RPS3A, YWHAH, ACLY, POLR2B, TIAM1, NUDT4, RB1CC1, PAIP1, MYO1C, TNFAIP3, UHRF1, BOK, OXT, JAK3, FGF8, TRADD, MAPK3, WNT11, DERL1, TRAF5, CALCOCO2, NDUFA13, CLCNKA, SRRT, PITX2, RNF187, ITGA2B, TMF1, TNFRSF10A, PSMB2, ZKSCAN5, IKBKE, NOTCH2, IFNB1, SYNE2, ATP5MC1, NLGN1, OR2T1, JAK2, CDH13, FGF20, OGN, KSR1, LCP2, PGF, MRC1, SEMA7A, CARD18, CD8A, CCL19, CXCL1, AMOTL2, CHN1, TP53I11, MFSD6, MAVS, BDKRB1, SOS1, ACP5, SELENOS, ARHGAP5, LSM8, AFDN, XPO1, DDX17, CHD4, HIC1, CDC25B, DIS3, CCN1, ITGA9, ABCB1, FGF9, CWC22, FOXO3, TRAF6, MAP2K6, NCBP2, RTN4, OGT, PSMB7, EIF2B3, RCHY1, LMNB1, DCTN4, PIK3R2, GLI3, PPM1L, CALCOCO1, NHP2, SOD3, TBC1D3H, MCM3, ZFP36L1, ZNF318, MCM6, CDK5, RAB12, ZNF568, ROBO1, FASLG, LAMC2, CEP290, UBC, CUL3, PPID, CREB5, PIM2, OR6Y1, TRIM52, DRAM1, SENP2, PRSS23, NTRK2, ME2, M6PR, NOP14, USP16, PML, APAF1, THBS4, ZNF649, FGG, ZNF696, CAD, MCC, MCM2, PTPN18, BRD7, NRG1, FOS, MAP2K1, HK2, GOLT1A, FYN, ADRA2C, CASP5, IFNG, FNIP1, BTN2A2, IST1, CAPN9, CCL18, SHMT2, ZNF571, CIRBP, DCTN1, SLC1A7, UCN, TERT, M1AP, DLG4, GRB14, NUFIP1, ENPP1, NR3C1, PSPN, BMPR2, BCL3, ME1, NDUFA7, SLC8A1, TEKT3, MYLK3, POLE2, RPL18A
